Gene lists read by software from the paper's tables and supplementary files (Rummagene). Names were converted to human gene symbols, whatever the organism studied; row order is not kept.

Genes (36): KCND3 SCN2B SLMAP TRDN RYR2 RANGRF SCN5A AKAP9 CACNA2D1 GPD1L CALM2 TRPM4 CAV3 HCN4 ABCC9 KCNH2 SCN1B KCNJ5 CACNA1C KCNQ1 PKP2 KCNE5 KCNE3 SNTA1 CALM3 ANK2 SCN3B KCNJ2 CACNB2 SCN4B KCNE2 SCN10A CASQ2 KCNE1 KCNJ8 CALM1
Column: 40246_2022_402_MOESM1_ESM.xlsx-Additional_File_1-Additional_File_1_List_of_major_genes_associated_with_Cardiac_Channelopathies
Caption: a list of 36 genes associated with cardiac ion channelopathy disorders. A subset of **1**  Additional file 1: List of major genes associated with Cardiac Channelopathies

Genes (32): KCNE3 ANK2 SCN10A KCNE5 TRPM4 KCNE2 SCN2B AKAP9 SCN4B KCNJ5 KCNJ8 KCNH2 KCNQ1 ABCC9 SCN1B TRDN KCNJ2 CACNB2 CASQ2 KCND3 GPD1L CACNA1C SCN5A RYR2 HCN4 SCN3B CACNA2D1 CALM2 SNTA1 SLMAP CAV3 PKP2
Column: 40246_2022_402_MOESM5_ESM.xlsx-Additional_File_5-Unnamed_5
Caption: list of 440 nonsynonymous variations with their ACMG/AMP annotations is elaborated in Additional file **5**  Additional file 5: List of 440 nonsynonymous variations with their ACMG/AMP classification

Genes (11): CASQ2 KCNH2 KCND3 CACNA1C KCNE3 KCNQ1 TRDN SCN5A PKP2 SCN3B KCNE2
Column: 40246_2022_402_MOESM4_ESM.xlsx-Additional_File_4-Unnamed_1; 40246_2022_402_MOESM8_ESM.xlsx-Additional_File_8-Additional_File_8_Allele_frequencies_of_pathogenic_and_likely_pathogenic_cardiac_channelopathy_variants_across_different_genomic_datasets
Caption: KCNH2:p.R823W, SCN5A:p.V2016M and CACNA1C:p.R858H were present in 1 individual each whereas the variants KCNE2:p.I57T, KCND3:p.L**4**  Additional file 4: Primer set sequences for screening the P/LP variations

Genes (11): KCNE2 TRPM4 TRDN SCN10A CASQ2 PKP2 KCNQ1 RANGRF ABCC9 CACNB2 AKAP9
Column: 40246_2022_402_MOESM6_ESM.xlsx-Additional_File_6-Unnamed_5
Caption: 30 pLoF variants along with their ACMG/AMP annotations have been provided in Additional file **6**  Additional file 6: List of 30 predicted loss of function variations with their ACMG/AMP classification

Genes (14): CAV3 CASQ2 AKAP9 PKP2 RYR2 ANK2 TRDN KCNQ1 KCNE2 RANGRF SCN10A CACNB2 ABCC9 TRPM4
Column: 40246_2022_402_MOESM6_ESM.xlsx-Additional_File_6-Unnamed_6

Genes (12): KCNH2 KCND3 SCN5A ABCC9 CAV3 SCN3B RYR2 KCNQ1 KCNE2 CACNA1C KCNE3 KCNJ2
Column: 40246_2022_Article_402.nxml--Gene
Caption: The details of all 36 P/LP variants are summarised in Table **1**  Pathogenic and likely pathogenic cardiac channelopathy variants as per ACMG/AMP guidelinesKCND3SCN5AKCNH2KCNE3SCN3BCACNA1CKCNE2RYR2CAV3KCNQ1ABCC9KCNJ2

Genes (29): CACNA1C KCNJ2 SCN2B ANK2 SNTA1 TRPM4 CALM2 SCN3B KCNJ8 CACNA2D1 AKAP9 KCND3 HCN4 KCNQ1 SCN5A KCNH2 SCN10A CACNB2 CASQ2 KCNE2 SLMAP CAV3 TRDN GPD1L KCNE5 KCNJ5 PKP2 ABCC9 RYR2
Column: 40246_2022_402_MOESM7_ESM.xlsx-Additional_File_7-Unnamed_5
Caption: Initially, we had obtained a total of 186,**7**  Additional file 7: List of 114 unique nonsynonymous variations in IndiGenomes with their ACMG/AMP classification

Paper: PMC9354277
